Paper: PMC5609578
Source: Rummagene, which extracts columns of genes from supplementary tables. Genes are given as human symbols even where the study used another organism, and not in the table's order.

Column: data_sheet_14.xlsx-Clinical_forms__vs_HC-Unnamed_2
Caption: Click here for additional data file
Genes (37): ACSL1, BMP2, BMP7, CDC50B, CLEC2D, CRLF1, CXADR, DAG1, DEGS1, EEF2K, EPHB3, FJX1, FKBP5, GJA1, GPM6B, HOXA7, HOXA9, ID4, IL1RAP, KCNK1, KCTD15, LMNB1, M6PR, NCKAP1, NR2F6, PARD6B, PLEKHG5, POU3F1, PPP1R14C, PSAT1, RASSF2, STOX2, TSPAN6, UBE2D1, VAC14, ZEB2, ZFYVE21

Column: data_sheet_14.xlsx-TT_vs_HC-Unnamed_2
Caption: Click here for additional data file
Genes (25): ACACA, ACSL1, CDC50B, CLEC2D, CRLF1, DAG1, EPHB3, FJX1, FZD7, GJA1, HOXA7, HOXA9, ID4, KCTD15, LMNB1, NCKAP1, NR2F6, PPP1R14C, PSAT1, RASSF2, STOX2, TSPAN6, UBE2D1, VAC14, ZFYVE21

Column: data_sheet_14.xlsx-LL_vs_HC-Unnamed_2
Caption: Click here for additional data file
Genes (44): ACACA, AHDC1, ATL2, BMP7, C1orf21, CDC50B, CNOT12, CRLF1, CXADR, DEGS1, DGCR2, DHCR24, DNAJB2, ECHDC2, ELOVL1, EPHB3, FASN, FJX1, GJA1, GLTP, HOMER1, ID4, IMPA2, JAG2, KCNJ14, KCNK1, KCTD15, M6PR, MEIS1, PDLIM2, PSAT1, RAB40C, RAC3, RALGPS1, RASSF2, RMND5A, SLC2A1, SLC6A8, STOX2, TSPAN6, TUBB2A, UBE2D1, ULK1, VAC14

Column: data_sheet_14.xlsx-R1_vs_HC-Unnamed_2
Caption: Click here for additional data file
Genes (58): ACACA, ACSL1, BMP2, BMP7, CCND1, CDC50B, CLEC2D, CRLF1, CXADR, CXCR4, DAG1, DEGS1, EEF2K, ELOVL6, EMP2, EPHB3, FJX1, FZD7, GJA1, GPM6B, HOXA7, HOXA9, HSPA1B, ID4, IL1RAP, INPP5A, KCNK1, KCTD15, LMNB1, M6PR, MAPKBP1, MMAB, MMP9, MYO6, NCKAP1, NR2F6, NTN1, PARD6B, PCDHB14, PLEKHG5, POU3F1, PPP1R14C, PSAT1, PTPN14, RALGPS1, RASSF2, RHOQ, RMND5A, SFRP1, STOX2, TSPAN6, UBE2D1, ULK1, VAC14, YOD1, ZEB2, ZFYVE21, ZNRF3

Column: data_sheet_14.xlsx-R2_vs_HC-Unnamed_2
Caption: Click here for additional data file
Genes (53): ACACA, AHDC1, AMOTL1, ATL2, BCAT2, C1orf21, CCND1, CDC50B, CNOT12, DAG1, DEGS1, DGCR2, DHCR24, DLG5, DNAJB2, ECHDC2, EEF2K, ELOVL1, ELOVL6, FASN, FZD7, HOXA5, HOXA7, HOXA9, HSPA1B, INPP5A, JAG2, KCTD15, LMNB1, M6PR, MEIS1, MYO6, NCKAP1, NR2F6, NTN1, PARD6B, PDLIM2, PLEKHG5, POU3F1, PPP1R14C, RAB40C, RAC3, RASSF2, SLC2A1, SLC6A8, STOX2, TBX1, UBE2D1, ULK1, YOD1, ZEB2, ZFYVE21, ZNRF3
